Paper: PMC10307793
Source: Rummagene, which extracts columns of genes from supplementary tables. Genes are given as human symbols even where the study used another organism, and not in the table's order.

Column: 41418_2023_1167_MOESM5_ESM.xlsx-a-Gene
Caption: treated with CuET for 2 or 6 h (Supplementary Fig. 4B and Supplementary Table S**1a,b**)  Supplementary_Table_1_Revised
Genes (1227): AP1G2, MELK, TOP2A, DENND3, PYGO2, LRPPRC, FZD5, NDUFV3, ZNF230, CLU, MT1F, ZNF202, MRPS30, PRPF3, SKP2, NAB2, NUP133, ACSL4, FAM217B, CEBPG, ITPRIPL2, CHMP1B, ERBIN, KBTBD2, NFXL1, USF2, TMEM170B, VMP1, UHMK1, FOSB, CSNK1E, UAP1L1, HSPH1, MGAT4B, PPP1R10, MAD2L1, ERCC4, DDIT4, IDE, ROCK2, SETD1B, MKLN1, INTS2, ZSCAN22, FLRT3, ZNF367, ID2, NABP1, FASTKD1, ABCC3, GBA2, DNAJA1, KLF13, EFCAB14, CCDC88A, MTMR6, CYREN, EIF1, BLM, RRM2B, JADE2, ASAP2, BRI3, CXCL5, SPAST, HOXB9, RFC5, ZNF175, PLEKHF2, PBK, SAR1B, KPNB1, GLO1, RBM4, GEM, FAM222B, PLEKHH3, SF3A2, MT2A, GEMIN5, CPNE8, CYP27B1, WEE1, MTA2, ZNF267, FAM53C, RNF141, LMO7, API5, HCFC1, MAP10, CPOX, PABPN1, CBFB, ZNF668, VPS13C, GEMIN4, LRP6, RBM27, ZNF337, DSN1, BCL10, THUMPD3, EIF1AD, PPP1R3D, CCDC71, RTF1, FOXQ1, ZNF417, KMT2A, ATL3, SLC26A6, ZNF264, NAA35, NR4A1, RGL2, DCLRE1A, ZNF250, MYL6, NEIL1, CBX4, GIGYF2, ZNF765, DUSP3, SRP9, ITGAE, CSRP1, AFG2A, PCED1A, NFIA, RPL23, TM9SF3, SMAD7, PDE7B, WBP2, CENPF, SERPINE1, B4GALT4, ZBTB11, FLCN, ITPRIP, ZIC5, ZNF84, RRBP1, MRPS35, ZNF460, ERI1, XPO1, ZNF787, KLHL42, RPUSD2, GABRE, RBAK, ZNF251, ZNFX1, MIB1, PALB2, CCN1, PEG10, ZNF570, ID3, NUF2, INTS8, SLC38A2, RNF26, UBA6, MED17, CARS1, PTPRJ, MOB1B, ZFAND2B, STIP1, NFYB, RUSC2, GPRC5A, MBD6, ZNF845, CSNK2B, AEN, EREG, EWSR1, SEMA3C, RHOB, PILRB, PPP1R18, NFKBIA, ASPM, ZNF740, ATOSB, PATZ1, ALDOA, DBT, PSMA6, CLK3, HYPK, PTCD1, RING1, UBALD1, TOB2, NUP54, ZFAND5, TMEM248, DTL, L2HGDH, GOPC, GINS1, TP53I11, H3C6, ITPR3, MAVS, ACTR6, PTOV1, TAGLN, UQCRFS1, ERGIC2, ZBTB17, DDAH2, DNAJB9, HOOK3, ZNF622, GIGYF1, ZBTB6, CDKN2C, ZBTB39, CNOT11, CCDC9B, MATR3, PDE4D, PIM1, RPS17, PCF11, GLIS2, GNAI3, CUL1, RBM24, PLPP6, FAM199X, MINPP1, LRRC58, SMOC1, AHSA1, CD63, ZNF579, YTHDC1, CDKN2D, VANGL1, PURA, GADD45B, HNRNPH1, CAPZA1, NFIL3, DDRGK1, IMMT, ZBTB26, ZEB2, RCHY1, HSDL1, NBN, TMEM68, EED, CDCA4, WDR36, C1orf74, NCAPD3, NR5A2, SACK1G, ZNF587, HSP90AB1, NAA30, EIF4A2, CLK1, STXBP4, ALKBH6, CTCF, FBXO30, DMPK, ATMIN, SYNJ2BP, KIF3C, ZFP3, ZNF566, CD2AP, NRP1, ATF3, SMARCA5, RACGAP1, CACNG8, CBX5, RANBP2, CLMN, DNAJB6, ADGRG6, ACAP2, DUSP1, RAB18, LRRC20, TIMM44, OAT, MINDY2, ZNF586, CPNE7, JMJD6, ARRDC2, BIRC5, USPL1, CMAS, GLA, GABARAPL1, SDHD, SMC2, MIS18BP1, IREB2, BCLAF1, LATS2, TRAF4, INPPL1, SLFNL1, DEDD, PFN1, TCEAL9, TWF1, TTI1, ZWILCH, MRNIP, ZNF225, FN1, BUB1, ATXN2L, ING1, BROX, ABCB10, BDNF, C6orf62, MEX3C, POLR1G, ZNF317, ASCC3, PPP1CC, RFC3, MRTFB, MED18, LNPK, ZNF746, NBEAL1, TSC22D3, SETX, TES, TMTC3, FSTL3, NF2, SMOX, TSC22D2, MEF2D, AASDHPPT, FANCF, FHL2, YIPF4, PHF1, CGAS, FADS3, ZBTB7B, ASIC3, OSBPL8, SHMT2, MFAP3, CDCA7, TRIP11, AVPI1, PARG, DSEL, KNSTRN, MGA, RPS16, CCN2, CCDC6, SLC35E4, SLC27A3, MAN2A1, KIF15, GARRE1, ZNF181, NARS2, PLK2, PABPC1L, SKIL, DIPK2A, FASTKD3, EPHX1, NOCT, MT1X, SDE2, BCAN, SMAD3, BAG3, HSPA6, ALDH1B1, PCDH9, FADD, MNMIP1, DCBLD1, CD24, ZSCAN21, SRF, PKN2, QSER1, ACADVL, AHR, GNB4, ETAA1, ZNF16, DUSP8, RESF1, KPNA2, PLEKHG2, NRIP1, RPL37, TGS1, MLF2, ECHDC1, ZNF33B, POLE, TRIM3, PER2, PRR14, ARGLU1, CYTH2, MAPK8IP3, LSM5, ID1, MYO15B, TIMM9, CMC1, CLVS1, ARFGEF2, ADAM10, ELOVL1, ZNF33A, RIDA, PIK3C2A, CDC42SE1, CCNE1, NT5E, KLHL21, DNAJB4, CCDC97, GRN, PPP1R15B, GGCX, DTD2, SOCS2, DTX3, TEAD1, APAF1, ATP13A3, PNN, MRPL30, TRIB3, NFKB2, PMAIP1, RBM48, DEPDC1B, SLC39A10, RIT1, ZSCAN26, UBXN7, ZBTB2, ZNF549, NCAPD2, COX11, CDK1, DDX11, RASSF10, NOTCH1, ZNF254, RRM1, MFSD11, GCLC, CNOT12, ULK1, NAE1, IER3, CHTOP, RPL36A, MYLIP, TNFRSF10D, OPA1, AOC3, CCL2, ZNF235, SYT13, DOK3, ZNF814, WDFY3, PFKFB4, ZNF316, AHNAK2, KIF2C, KIF4A, TASOR, ADM, TINF2, ZBTB18, AKAP12, MAT2A, SFN, ZCCHC2, RNGTT, DOCK10, CARNMT1, ZNF14, ZNF12, RAD21, UPP1, FZD3, MPP3, DCAF4, FBXW2, RPL17, THBD, PDS5A, LMCD1, ZNF331, OXTR, EMP1, EIF4EBP2, ERF, DDIAS, RELA, SMURF1, NME2, IP6K2, PDCD7, LYRM7, MRPL19, TPM1, DMAP1, SYNJ2, SACM1L, ZNF432, STK11IP, ALS2CL, DUSP4, MCL1, NUP43, GPANK1, FUS, ICE2, CSNK1D, SINHCAF, HSPA1L, ZNF557, KIAA0586, VMA21, THOC6, TRIM11, KIF5B, PVR, PAIP1, NUMBL, ABRAXAS2, ALG10B, FUT8, G2E3, MYADM, ULBP1, SFXN3, SMARCA4, MAN2C1, MT-CO2, PIM3, PCM1, STARD7, PPP1R3B, JUND, TFRC, FXR2, BRPF1, PSMD12, KIF18A, B3GALNT2, BRWD1, CA9, FAAP24, ZNF565, NIPA1, ZNF706, PPP2R5C, ZNF473, SLC22A5, LAMB2, CSNK2A2, MTHFR, CROT, SCO1, ZDHHC7, SLC35F5, RPL26, VAMP2, SLC25A25, PLEKHO2, IER2, AGGF1, SEC24A, UBLCP1, FBXL4, HNRNPC, EIF4A1, ZNF280C, SERTAD2, RPS6KA3, FAM76B, NFX1, HAUS6, FKBP4, TECR, FASTKD2, HMOX1, HSPA1B, ZNF318, ZBTB5, NFKBIZ, LENG8, ZFYVE16, AMOTL2, BCOR, MSH2, KDM6B, CEMIP2, HSPA8, NUDCD2, GMCL1, CACUL1, EXTL3, BPNT2, AP5Z1, IRF2BPL, ZBTB33, DCAF7, YIPF3, SOCS6, ELF3, ABCB6, TRIM32, DPYSL2, GRHPR, FBRS, UBC, GRHL1, P2RY11, TAOK1, EIF5, CDC37, ANKRD1, DDX5, FBXO22, RND3, PDP1, ZNF574, SLC1A5, ARMC10, EME2, ZNF112, NOL11, GCNT3, KIF20B, ENTPD7, PKDCC, TGFB1I1, LTN1, MYNN, SLC30A1, ZMIZ2, ADGRG1, NBEAL2, MIEN1, NOP56, GRAMD1A, MSL1, NQO2, EVI5, ZBTB7A, POLR1F, ZNF480, PLD6, ZBED8, FGFR1, CHAC1, SQSTM1, LYPLA1, PIK3CB, HELZ, TMEM203, ETV3, ERCC6L, SRGAP2, TMEM259, CLSTN3, AJUBA, CTR9, DNAJC14, CPSF3, ARHGAP11A, ZNF142, PPP6R3, RNF114, SHPRH, VBP1, ENC1, ZC3H12A, PNKP, SNTB2, JUNB, SCN1B, UBB, ABTB1, RABGGTB, SGO2, ALDH18A1, POLR3A, ING2, UCHL1, HERC1, NR1D2, SOCS3, GOLPH3, ZNF646, SCML1, CHD3, NPC2, ASXL2, SNX18, EXOC5, CBLL1, SPRY2, KDM3A, SPRED3, RAP1GAP2, CLCN6, VPS11, MAFF, ZNF224, SCAMP3, SNX22, GDF15, BIRC3, ABCD3, TMX3, AP1S2, SRSF2, RIF1, TOB1, ALDH3A1, BCL6, STAT6, METTL13, HINFP, EPG5, OS9, SH3RF1, PRPS2, ZNF420, PELO, ZNF518A, RHEBL1, HARS2, PPP1R15A, BMPR2, MROH6, PDE4DIP, ZNF195, ACACA, SCOC, ZNF394, KCTD13, EGR1, CHUK, AP5M1, CCSAP, RPL28, DKK1, HSPA1A, ECT2, SLC6A9, CGN, ZNF92, PIP4P1, DNAJB14, JUN, HBEGF, ITCH, IARS2, GDI1, BAZ2A, GALNT10, ZNF526, ADSS1, YWHAQ, FBXO28, NUP58, LNPEP, URB1, RALGDS, TSPYL2, HPGD, TUBA1B, LTBP4, CEP20, ZNF408, SPCS3, SHCBP1, HMMR, TVP23B, ZSCAN9, TSKU, FAM111A, RHOV, DARS2, DUSP5, OXLD1, ZNF222, ZNF416, R3HDM1, DUSP6, AGO1, CKAP5, DDX20, LBR, BAG1, EEIG2, NUDT15, ZNF638, PNPT1, ZNF629, PLAU, PSTK, TMED7, TNIP1, PHIP, SLC30A6, FOSL2, ZNF189, KIF14, B3GNT2, YPEL4, ERRFI1, PCGF1, CSE1L, DCLRE1B, DNAAF2, ZBTB21, PALS1, FERMT2, CYP24A1, PPP4R3A, MAFK, ZNF3, GCFC2, INTS5, CNPPD1, RNF168, NR0B1, ANKRD17, BMP4, STK40, NUDT19, SERTAD1, RARS1, NUDT21, SERTAD3, CMPK1, CAPRIN1, DIDO1, GPAM, ZBTB1, PHF23, RNF103, CHM, ARRDC3, CNN2, TPM2, CYBRD1, MBD4, PMS1, ANP32E, PEA15, CCNG2, DEPDC1, CCNB1, SESN2, ETNK1, FANCM, TBX18, CUL2, MUS81, DGKE, NEU1, ZC3H4, DLGAP5, HERPUD1, SLC7A1, XBP1, RASA1, EIF4EBP1, VEGFA, PRPF38B, ZNF687, SPRY4, DHX36, CHORDC1, TMPO, NUP153, FAM193A, AP4E1, KLF7, TRMT5, POGLUT3, ZBTB4, KHDC4, WDR62, ATXN2, FIRRM, OXSM, ATP6V0B, PMP22, HSP90AA1, SUPT5H, ZFAND2A, RSRC2, SMTN, CEP192, ZNF436, PLK1, LASP1, SAT1, AKT1S1, CLCF1, IFRD1, TRMT1L, ABCC2, BTRC, FMR1, METTL9, STX3, PNPLA2, ARMC1, WDR5B, GSTZ1, NFE2L2, ZNF34, CENPI, SECISBP2L, TMEM177, DNAJB2, RBM5, RPL30, TOP2B, SLC25A37, PRKCSH, KLF6, EPM2AIP1, MOB1A, IMP3, KBTBD7, SCYL2, EID1, CXCL3, ZNF300, CDC20, CLCN2, PHGDH, KLHL24, POU2F1, TRAPPC8, ZNF285, CEP55, EDEM3, PMM1, TPP1, C2CD2L, APPL1, H1-0, CCNA2, ZNF776, HS2ST1, ZNF155, PTCD3, TUFT1, ATP6V1G1, CEP95, EZH1, SRRT, GRPEL2, NUP205, ZNF274, COX15, PPAN, CNOT6, POLR2B, CCNL1, ZNF275, ST6GAL2, PPARG, BCL9, SLC3A2, TMF1, NOC3L, TGFBR3, TOPORS, CENPE, U2AF1L4, AREG, GGNBP2, ZYG11B, MRM1, DYNLL1, ZNF548, SIAH2, SOWAHC, DDX28, EXO1, ZNF324, TSTD2, NAPB, CCDC142, COPS2, SLC1A4, DDIT3, ZNF658, THAP1, CD55, ARRB2, ADAMTS10, TMEM132A, ZNF384, DNAJB1, HYLS1, SLX4IP, ARL4C, CDKN2AIP, HSPB1, ZNF444, DDX52, CASP2, ABCA1, CRLF1, OSER1, MGAT2, BTG2, TRNT1, PARPBP, CDK5R1, CDC50A, USP43, CAV1, PFKP, MYEOV, ARL6IP1, YRDC, KPNA3, TMEM250, B4GALNT1, NUCKS1, NDC1, CHMP2A, KLF10, CKAP2, NR4A2, CSF1, MID1IP1, HAS3, SRSF1, SERPINB9, KDM5B, SLC71A2, TCIM, ZKSCAN8, MFGE8, MXD1, RAPGEFL1, COA7, TMUB2, LIMD1, SERPINH1, PUS7L, TBL1XR1, RIOK3, PUM2, PABPC1, TMEM184A, ABL2, ANAPC13, BACC1, MAGEE1, PMCH, IER5, ST3GAL1, ERLIN1, PLCG1, PKM, STX1A, FOS, LDLR, FOXN2, ZNF282, KHNYN, MLEC, BRF2, TESK1, NDRG1, ISOC1, MBD1, RNASEK, CEBPZ, ANKRD13C, UTRN, DGCR8, NR1D1, ZNF484, PLXNA3, POGK, DEDD2, H2AJ, MT-ATP8, SLC26A2, ATF4, RPS6KB1, CAND1, EPS8L2, TRIB1, AKIRIN2, POLR1A, HPS6, KMT5A, SF1, USP53, ATN1, BRCA2, CSRNP1, SELENOI, PNMA1, ERVK3-1, FAR1, HMGB2, ABHD17C, ZNF335, KNL1, SOX12, GAPDHS, INTS14, PER1, BHLHE40, SYTL2, SKA3, MDM4, PPP2R5E, PTMS, GEMIN7, BORA, CLDND1, UBXN2A, CAMKK1, GFOD1, ASNS, ZNF48, ARFIP1, CCNG1, MARK2, CEP350, NRBP2, ZNF721, CAVIN2, SEMA4B, CIBAR1, ZBED8L, MTHFD2, ZNF227, ZBTB48, KIF11, HILPDA, PPP4R3B, SLC2A1, MAFG, SPACA6, SELENOW, LTBP3, ZNF552, ZNF121, TRIM41, BBS10, SRSF5, AP1G1, GIPR, IMPA1, DPF2, AKAP8L, RSRP1, ARF6, NUS1, DHX29, SOX9, IFNAR1, SIRT7, NUP155, INHBB, SP3, ZYX, CRY1, EGLN2, SUFU, ACAP3, ZNF507, CDC27, ZFP36, CPT2, ENGASE, SLC7A11, KDM2A, MNT, MYC, PAFAH2, TNFRSF10A, FH, ZNF592, PIEZO1, UBE2V2, INTS13, KLF3

Column: 41418_2023_1167_MOESM5_ESM.xlsx-c-Gene
Caption: treated with CuET for 2 or 6 h (Supplementary Fig. 4B and Supplementary Table S**1a,b**)  Supplementary_Table_1_Revised
Genes (185): MT1F, PRSS3, AMPD3, GSDMA, KRTAP2-3, MT1E, C3orf52, MT1A, PERM1, GLOD5, MUC3A, NMI, ZNF69, MYBL1, TMC5, ATP2C2, CST6, KCTD14, FAAH2, INSIG2, IL36R, GBP3, WASHC3, ACE, SKAP1, C11orf68, GPR35, ZNF185, CLDN3, EREG, PEAR1, PTPRE, FRMD1, PRSS8, BMP4, TLDC2, SPTLC2, CABP4, RASA1, TAPBPL, RIPK3, UBA7, PARP10, CCNI2, LY75, MT2A, PRELID2, ETV7, MT1X, B3GALT5, TRPM5, PKP3, IL32, LAD1, RSPRY1, ESRP2, AXL, PLEKHA6, SMIM22, SLC6A7, ELOVL7, XAF1, ZNF785, SLC44A4, SLC15A3, CD74, LSP1, INPP5D, RXFP4, DOCK5, PSORS1C1, COXFA4L3, C6orf132, CXCR3, CFAP68, MT1G, KCNK6, YPEL3, SUSD1, MICAL2, STPG4, TRIM47, CYB561, GOLT1A, EPS8L2, SFTA2, DMTN, NPM2, DENND2D, ZNF165, CATSPER1, IFI27, ALG1L2, SH3YL1, AFTPH, CAB39, TRIM21, SMIM3, ADCY4, SPNS2, VAMP8, ANO9, MYO6, LFNG, INSL5, SLC43A3, MT1M, GUCY2C, NLRC5, MVP, SP100, GAS6, SOX9, AOC1, LRIT2, SYT13, BSPRY, ALCAM, CCRL2, SP140, SERPINB1, CLDN9, CALM2, HSH2D, GALNT6, ACSM3, NPR2, TRIM59, UBE2B, ACSL5, SERPINA1, STK39, B3GNT3, CRACR2B, TJP2, RAC2, CA13, SLC17A9, SMAGP, OGT, STAP2, ITGA3, EIF4EBP3, ARSD, CTAGE8, GHDC, GRAMD2B, PSD4, CNKSR1, NT5E, SDR42E1, CSF2, CHMP4C, PLEKHG7, S100A16, PLEK2, GCSAM, CLK1, FBXO25, FCRL3, GPR39, BATF2, PCBD2, FBP1, LAMC2, TMEM62, ARL14, PPP1R14D, MEGF6, SYNE4, CMTR2, BCL2L15, NR1I2, PSMB8, ARHGEF35, TMEM265, CDH1, PRDM8, CD47, PBDC1, MST1R, ATAD3C, MYO15B, AREG, SLC2A1
